Paper: PMC12424182
Gene lists read by software from the paper's tables and supplementary files (Rummagene). Names were converted to human gene symbols, whatever the organism studied; row order is not kept.

Column: es5c07859_si_001.pdf-3-Site; es5c07859_si_001.pdf-6-Site
Genes (19): FAU HTR1E PSMD1 RPS13 RPS15 RPS16 RPS17 RPS18 RPS19 RPS20 RPS21 RPS23 RPS24 RPS25 RPS26 RPS27 RPS28 RPS29 RPS5
